Paper: PMC7952445
Gene lists read by software from the paper's tables and supplementary files (Rummagene). Names were converted to human gene symbols, whatever the organism studied; row order is not kept.

Column: fcell-09-644986.nxml--Unnamed_0
Caption: bone diseases, in particular bone sclerosing (high bone mass) diseases associated with OC dysfunction (**Table 1**)  Summary of known osteoclast membrane transport proteins, their localizations, substrates, associated disease phenotypes and impacts on osteoclastsNameV-type ATPaseCLIC1CLCN7SLC12A4SLC4A2SLC4A7Ryanodine receptor 2ATP2B1ATP2B4TRPV4TRPV5TRPV6Mucolipin 1ORAI1NMDA receptorP2RX7TPCN2SLC8A1-3SLC34A1SLC20A1-A2SLC37A3SLC7A5SLC9B2SLC17A7SLC29A3SLC40A1
Genes (20): ATP2B1, ATP2B4, CLCN7, CLIC1, ORAI1, P2RX7, SLC12A4, SLC17A7, SLC29A3, SLC34A1, SLC37A3, SLC40A1, SLC4A2, SLC4A7, SLC7A5, SLC9B2, TPCN2, TRPV4, TRPV5, TRPV6
